Source: Rummagene, which extracts columns of genes from supplementary tables. Genes are given as human symbols even where the study used another organism, and not in the table's order.

Genes (53): ADORA1, ANKS1B, APOE, ATF2, BSN, CA8, CACNA1A, CACNA1G, CACNA2D3, CCK, CHAT, CHRM3, CHRNA3, CHRNA7, CHRNB4, CLSTN2, CLSTN3, DRD1, DRD2, EGR3, ERC2, F2R, FSTL1, GNAI2, GRIA3, GRIN1, GRM4, HOMER1, KCND2, KCNMA1, KIF1B, LYNX1, NLGN1, NPY2R, NR3C1, PRKCA, PRMT8, RAB3A, RIMS1, SH3GL2, SLC17A7, SLC5A7, SLC7A11, SLC8A3, SNAP25, STIM2, STX1A, SV2B, SYP, SYT1, TMOD2, UCHL1, USP14
Column: mmc11.xlsx-WT_HC_TR_Synaptic_transmission-Unnamed_1
Caption: in the house control Mbnl2ΔE2/ΔE2 dorsal hippocampus are shown in Data S4 and in **Table S10**  Table S10. IPA predictions for the cellular functions shown in Figure 4, related to Figure 4log2 fold change and IPA predictions for individual gene alterations in the significantly enriched cellular functions shown in Figure 4. Findings: The number of literature references that support the prediction or relationship. Predictions: Affected: A relationship exists between the alteration in the gene and function; Increased: Alteration in the gene is predicted to cause an increase in function. Decreased: Alteration in the gene is predicted to cause a decrease in function

Genes (24): AAK1, AMPH, CLTC, CPLX3, DNM1, DNM1L, NLGN1, PCLO, PFN2, PPFIA3, PPP3CB, RAB3A, RIMS1, SCAMP5, SH3GL2, SNAP25, SNAP91, STX1A, SYNJ1, SYP, SYT1, SYT3, UNC13C, VAMP2
Column: mmc11.xlsx-WT_HC_TR_Transport_of_synaptic-Unnamed_1

Genes (40): ADORA1, CACNA1A, CACNA1G, CACNA2D3, CCK, CCKBR, CHRM3, CHRNB2, CLSTN1, CLSTN3, DOC2A, GRIA3, GRIN1, HNRNPK, HRAS, HTR1A, KCNMA1, KIF1B, LYNX1, MYH10, NLGN1, NPY2R, NQO1, PRKCA, PRKCB, PRKCZ, PTPRS, RAB3A, RARA, RIMS1, SNCB, STX1A, STXBP1, SV2A, SV2B, SYP, SYT1, TMOD2, UCHL1, VDAC1
Column: mmc11.xlsx-WT_KO_HC_synaptic_transmission-Unnamed_1

Genes (18): APBA1, CLTC, CPLX1, KIF1A, LIN7A, NLGN1, PIP5K1C, RAB3A, RIMS1, SCAMP5, SNCB, STX1A, SYP, SYT1, SYT3, UNC13B, VAMP1, VAMP2
Column: mmc11.xlsx-WT_KO_HC_Transport_of_synaptic-Unnamed_1

Genes (121): ABL2, ACSL4, ADAMTS1, AGTPBP1, APBB1, APC, APOE, ATP1B2, ATP8A2, ATXN2, B2M, B4GALT6, BACE1, BRAF, BSN, CACNA1A, CAMK1D, CAMK2B, CAMKK2, CAV1, CCK, CDC50A, CDKL5, CFL1, COBL, CPEB3, CSF1, CX3CL1, DNM1L, EGR1, ENC1, EPHA5, ERBB4, F2R, FBXO45, FOXO6, FOXP2, GDI1, GPRC5B, GRIN1, HIVEP2, HSP90AB1, KDR, KIF2A, KIF3A, KRAS, LAMC3, MAP2K4, MAPK8IP2, MAPK8IP3, MID1, MMRN2, MYO10, MYOC, NCK2, NCKIPSD, NEFL, NLGN1, NPTXR, NR3C1, NR4A1, NRG3, NRP1, PAFAH1B1, PAK1, PAQR3, PARD3, PFN1, PFN2, PPP2CA, PRICKLE2, PRKCA, PRKCI, PTN, RAB11A, RAB3A, RAB6B, RAPH1, RASAL1, RIMS1, ROCK2, RTN3, RTN4RL1, RTN4RL2, SCN1B, SDCBP, SEMA3E, SERPINE2, SETX, SH3GL2, SLC17A7, SLC25A46, SLC9A6, SNAP25, SNAP91, STAM, STMN2, STMN3, SULT4A1, SYN1, SYP, SYT1, SYT3, TCF7L2, TH, THY1, TMOD2, TPPP, TRIM3, TRIM32, UBA6, UBE2V2, UCHL1, UHMK1, ULK2, UNC5C, VAMP2, VIM, WDR47, YWHAH, ZNF423
Column: mmc14.xlsx-Development_of_neural_cells-Unnamed_1
Caption: demonstrates significant enrichment for cellular functions implicated in learning and memory27 (Figure S3 and **Table S13**)  Table S13. Analysis of Mbnl2 target RNAs in Mbnl2+/+ novel context exploration, related to Figures 2 and 3Individual gene alterations in the cellular functions significantly enriched in the 568 Mbnl2 targets during Mbnl2+/+ novel context exploration. Findings: The number of literature references that support the prediction or relationship. Predictions: Affected: A relationship exists between the alteration in the gene and function; Increased: Alteration in the gene is predicted to cause an increase in function. Decreased: Alteration in the gene is predicted to cause a decrease in function

Genes (115): ABL2, ACSL4, ADAMTS1, AGTPBP1, APBB1, APC, APOE, ATP1B2, ATP8A2, ATXN2, B2M, B4GALT6, BACE1, BRAF, BSN, CACNA1A, CAMK1D, CAMK2B, CAMKK2, CAV1, CCK, CDC50A, CDKL5, CFL1, COBL, CPEB3, CSF1, CX3CL1, DNM1L, EGR1, ENC1, EPHA5, ERBB4, F2R, FBXO45, FOXO6, GDI1, GPRC5B, GRIN1, HIVEP2, HSP90AB1, KDR, KIF2A, KIF3A, MAP2K4, MAPK8IP2, MAPK8IP3, MID1, MYO10, MYOC, NCK2, NCKIPSD, NEFL, NLGN1, NPTXR, NR3C1, NR4A1, NRG3, NRP1, PAFAH1B1, PAK1, PAQR3, PARD3, PFN1, PFN2, PPP2CA, PRICKLE2, PRKCA, PRKCI, PTN, RAB11A, RAB3A, RAB6B, RAPH1, RASAL1, RIMS1, ROCK2, RTN3, RTN4RL1, RTN4RL2, SCN1B, SDCBP, SEMA3E, SERPINE2, SETX, SH3GL2, SLC17A7, SLC25A46, SLC9A6, SNAP25, SNAP91, STAM, STMN2, STMN3, SULT4A1, SYN1, SYP, SYT1, SYT3, TH, THY1, TMOD2, TRIM3, TRIM32, UBA6, UBE2V2, UCHL1, UHMK1, ULK2, UNC5C, VAMP2, VIM, WDR47, YWHAH, ZNF423
Column: mmc14.xlsx-Development_of_neurons-Unnamed_1

Genes (48): ADORA1, ANKS1B, APOE, ATF2, ATP1A2, BSN, CACNA1A, CACNA2D3, CCK, CHRM3, CLSTN2, DNM1, ERC2, F2R, GNAI2, GRIA3, GRIN1, HDAC4, HOMER1, KCND2, KCNMA1, KCNQ2, KIF1B, LYNX1, MBNL2, NETO1, NLGN1, NR3C1, PRKCA, RAB3A, RIMS1, ROCK2, SCN1B, SERPINE2, SH3GL2, SLC17A7, SLC7A11, SLC8A3, SNAP25, SNAP91, SV2B, SYN1, SYP, SYT1, TMOD2, UCHL1, USP14, VAMP2
Column: mmc14.xlsx-Neurotransmission-Unnamed_1

Genes (36): ADORA1, ANKS1B, APOE, ATF2, BSN, CACNA1A, CACNA2D3, CCK, CHRM3, CLSTN2, ERC2, F2R, GNAI2, GRIA3, GRIN1, HOMER1, KCND2, KCNMA1, KIF1B, LYNX1, NLGN1, NR3C1, PRKCA, RAB3A, RIMS1, SH3GL2, SLC17A7, SLC7A11, SLC8A3, SNAP25, SV2B, SYP, SYT1, TMOD2, UCHL1, USP14
Column: mmc14.xlsx-Synaptic_transmission-Unnamed_1

Genes (20): APOE, BACE1, CAMK2B, CPEB3, CX3CL1, EGR1, GRIA3, GRIN1, KDR, KRAS, KSR1, MBNL2, PPP3CB, PTN, RAB11A, RIMS1, SNAP91, SYNGR1, SYP, YWHAG
Column: mmc14.xlsx-Plasticity_of_synapse-Unnamed_1

Genes (32): AAK1, AMPH, AP2B1, BACE1, BRAF, CLTC, DNM1, DNM1L, FBXO45, KCNH1, NLGN1, PCLO, PFN2, PPP3CB, PREPL, PRKCA, RAB3A, RIMS1, SCAMP5, SH3GL2, SLC17A7, SLC4A8, SNAP25, SNAP91, STXBP5L, SV2B, SYN1, SYP, SYT1, SYT3, UNC13C, VAMP2
Column: mmc14.xlsx-Transport_of_synaptic_vesicles-Unnamed_1

Genes (14): AAK1, AMPH, AP2B1, CLTC, DNM1, DNM1L, NLGN1, PPP3CB, SCAMP5, SH3GL2, SLC17A7, SNAP91, SYP, VAMP2
Column: mmc14.xlsx-Endocytosis_of_synaptic_vesicle-Unnamed_1

Genes (10): AMPH, DNAJC6, DNM1, PCLO, RAB3A, SH3GL2, SNAP91, SYN1, SYP, VAMP2
Column: mmc14.xlsx-Recycling_of_synaptic_vesicles-Unnamed_1

Genes (103): ABL2, ACSL4, ADAMTS1, AGTPBP1, APBB1, APC, APOE, ATP1B2, ATP8A2, ATXN2, B2M, B4GALT6, BACE1, BRAF, BSN, CACNA1A, CAMK1D, CAMK2B, CAMKK2, CAV1, CCK, CDC50A, CDKL5, CFL1, COBL, CPEB3, CSF1, CX3CL1, DNM1L, EGR1, ENC1, EPHA5, ERBB4, FOXO6, GDI1, GPRC5B, GRIN1, HIVEP2, HSP90AB1, KDR, KIF2A, KIF3A, MAP2K4, MAPK8IP2, MAPK8IP3, MID1, MYO10, MYOC, NCK2, NCKIPSD, NEFL, NLGN1, NPTXR, NR3C1, NR4A1, NRP1, PAFAH1B1, PAK1, PAQR3, PARD3, PFN1, PFN2, PPP2CA, PRICKLE2, PRKCA, PRKCI, PTN, RAB11A, RAB3A, RAB6B, RAPH1, RASAL1, RIMS1, ROCK2, RTN3, RTN4RL1, RTN4RL2, SCN1B, SEMA3E, SERPINE2, SETX, SH3GL2, SLC25A46, SLC9A6, SNAP25, SNAP91, STMN2, STMN3, SULT4A1, SYT1, SYT3, THY1, TMOD2, TRIM3, TRIM32, UBA6, UBE2V2, UCHL1, UHMK1, ULK2, VIM, WDR47, YWHAH
Column: mmc14.xlsx-Neuritogenesis-Unnamed_1

Genes (51): ABL2, ACSL4, APOE, BACE1, BSN, CACNA1A, CAMK2B, CAMKK2, CAV1, CDKL5, CFL1, COBL, CPEB3, DNM1L, EGR1, EPHA5, ERBB4, FOXO6, GRIN1, HIVEP2, KIF2A, KIF3A, MAP2K4, MAPK8IP3, MID1, MYO10, NCK2, NEFL, NLGN1, NR3C1, NR4A1, PAFAH1B1, PAK1, PFN1, PFN2, PTN, RAPH1, RASAL1, RIMS1, ROCK2, SEMA3E, SH3GL2, SLC9A6, SULT4A1, SYT1, SYT3, TMOD2, TRIM3, UBA6, UCHL1, ULK2
Column: mmc14.xlsx-Branching_of_neurites-Unnamed_1

Genes (21): APOE, BRAF, CDKL5, HSP90AB1, NRP1, PAFAH1B1, PAK1, PJA2, PPP3CB, RAPH1, RASAL1, RIMS1, SCN1B, SEMA3E, SH3GL2, SLC9A6, SORL1, SYT1, SYT3, ULK2, USP9X
Column: mmc14.xlsx-Extension_of_neurites-Unnamed_1

Genes (45): ABL2, ACSL4, APOE, BACE1, BSN, CACNA1A, CAMK2B, CAMKK2, CAV1, CDKL5, CFL1, COBL, CPEB3, DNM1L, EGR1, EPHA5, ERBB4, FOXO6, GRIN1, HIVEP2, KIF3A, MAP2K4, NCK2, NEFL, NLGN1, NR3C1, NR4A1, PAFAH1B1, PAK1, PFN1, PFN2, PTN, RAPH1, RASAL1, RIMS1, ROCK2, SH3GL2, SLC9A6, SULT4A1, SYT1, SYT3, TMOD2, TRIM3, UBA6, UCHL1
Column: mmc14.xlsx-Dendritic_Growth_Branching-Unnamed_1

Paper: PMC10193234
